Paper: PMC7016803
Gene lists read by software from the paper's tables and supplementary files (Rummagene). Names were converted to human gene symbols, whatever the organism studied; row order is not kept.

Column: cancers-12-00082.nxml--Gene
Caption: BLAST (NCBI, Bethesda, MD, USA) and Primer3 tool at http://bioinfo.ut.ee/primer3-0.4.0/, ensuring the primer specificity (**Table 1**)  Sequences of primers used in the studyGAPDHNanogOCT3/4SOX2CD133CD44CD90c.kitCD34RUNX1CD38CD10CD11bCD14F4/80CD68GFP
Genes (11): CD14 MME THY1 PROM1 CD34 SOX2 RUNX1 GAPDH CD44 CD38 CD68
